Paper: PMC7953970
Source: Rummagene, which extracts columns of genes from supplementary tables. Genes are given as human symbols even where the study used another organism, and not in the table's order.

Column: bbaa433.nxml--Gene
Genes (13): ZFHX4 SCHIP1 HMGB2 IL22RA1 PTTG1 CA12 NUF2 MICA SATB1 MICB DMD CDC27 CEL
